Paper: PMC10076602
Gene lists read by software from the paper's tables and supplementary files (Rummagene). Names were converted to human gene symbols, whatever the organism studied; row order is not kept.

Column: DataSheet_1.docx-2-Gene
Caption: Genomes (KEGG) databases. GSEA has 17 lipid metabolism-related gene sets, while KEGG has 16. **Table S1**  Click here for additional data file
Genes (7): CD36 ENPP2 GAPDH MGLL PLCD1 SLC44A3 TLR2

Column: DataSheet_1.docx-3-Gene
Caption: Genomes (KEGG) databases. GSEA has 17 lipid metabolism-related gene sets, while KEGG has 16. **Table S1**  Click here for additional data file
Genes (47): ABHD3 ACSF2 ACSL1 APOE BCHE CEBPD DECR1 DHRS7B EFR3A ENPP2 EPHX2 FABP3 FABP5 FADS1 FDFT1 GGT1 HACD1 HEXB HPGD HSD17B8 HTR2B IMPA1 INPP4B KLF4 LGALS1 LYPLA1 ME1 MGLL NBN OXCT1 PIK3C2A PIP4P2 PLA1A PLAAT1 PLAAT4 PLCD1 PLIN2 PPARG PRKCD SLC44A3 SNCA SOAT1 SPHK1 SQLE SRD5A3 TGS1 TNFRSF21
